Paper: PMC7568633
Gene lists read by software from the paper's tables and supplementary files (Rummagene). Names were converted to human gene symbols, whatever the organism studied; row order is not kept.

Column: pgpm-13-463.nxml--Enzyme_Involved
Caption: can determine a thrombotic risk framework characterized by differences in genetic variants of coagulation (**Table 4**)  List of Coagulation Factors with Relative Protein Localization, Pathway, Function, Nucleotide Variants, and Reference SNPs (Reference Sequences) Involved in Thrombophilic DisordersF2F5rs6025MTHFRSERPINE1F13A1ITGB3FGB
Genes (35): ABCB1, ABCC1, ABCC2, ACE, ACE2, AGTR1, APOC3, APOE, ATF5, CD58, CD69, CTNNB1, CYP3A4, FHIT, GALNT18, GAPVD1, HSP90AB1, IFNL3, IL6R, IRF6, ITPA, MICB, MT-ND3, OASL, PNPLA3, PRKCA, SCARB1, SLC28A2, SLC29A1, SLCO3A1, UGT1A1, UGT1A3, UGT1A7, VDR, ZNF697

Column: pgpm-13-463.nxml--Gene
Genes (7): F13A1, F2, F5, FGB, ITGB3, MTHFR, SERPINE1
